Paper: PMC2761149
Gene lists read by software from the paper's tables and supplementary files (Rummagene). Names were converted to human gene symbols, whatever the organism studied; row order is not kept.

Column: v1.xml-Table_1-Unnamed_0
Genes (5): CYP1B1 CYP17A1 CYP1A1 HSD17B1 CYP3A4
